Paper: PMC7131892 (part 175 of 222)
Gene lists read by software from the paper's tables and supplementary files (Rummagene). Names were converted to human gene symbols, whatever the organism studied; row order is not kept.

Column: NIHMS1554664-supplement-Sup_DataSet_6.xlsx-GO_Neuron_ADHD-Unnamed_84
Genes (83): ARFGEF2, ATAD2B, ATF4, ATP6V1C1, AVP, BACC1, BCAN, BCL2, BMP4, CACNA2D4, CARD9, CD81, CDC50A, CDH2, CHD3, CNOT12, COL27A1, DAB2IP, DRD1, DSPP, EPB41L5, FBXO31, FGF2, FZD2, GHR, GOLGA2, GPM6A, GRM6, H3-3A, HACD1, HMGB1, HNRNPR, HOXC10, HRH1, IKBKB, KIF20B, KIF3B, LGR4, MACROH2A1, MMP9, MYLK2, NEK2, NEK6, NPRL3, NR3C1, OPTN, PAK1, PAX8, PDE6B, PIWIL2, PLA2G3, PLEKHB2, PPM1H, PRKAR1A, PXDN, RERE, RGR, RIOK3, RNGTT, ROBO2, RPL23A, RWDD1, S100A8, SASS6, SCYL2, SHH, SIX2, SIX4, SLC8A1, SLC9C2, SORT1, SPINK7, STAU1, STMN3, SVIP, SYNM, SYT9, TBC1D30, TSHZ3, TUBB4A, VASN, VTN, WIPF1

Column: NIHMS1554664-supplement-Sup_DataSet_6.xlsx-GO_Neuron_ADHD-Unnamed_85
Genes (84): ACOD1, ACTR8, ADTRP, ANK3, APPL1, ARL2BP, ATG7, ATP1A1, BMP7, BMPR2, CAPZA1, CCL11, CCNT1, CDK2, CDK5R2, CENPE, CHIT1, COL13A1, COL5A1, CRB2, CRYAB, CTNND1, DAB2IP, DENND4B, DMRTA2, DSCAM, DUSP16, DUSP6, DZIP1L, EPHB3, FEZ1, FOXA2, GBX2, GIPC1, HBS1L, HELLS, HIF1A, IFNA2, ITGB6, KCND2, KLC3, KMT2B, KPNA7, LRFN3, MACROH2A1, MEPE, MSX1, MTSS1, MYO5A, NEK9, NMT2, NR5A2, OXT, PAK1, PDE4D, PDGFRB, PENK, PHB2, PTCH1, RAB17, RALY, RELB, RIC8B, RPS13, RPS27A, RPS6KA1, SDR16C5, SGPL1, SLC29A1, SNTA1, SOX17, SOX9, STUB1, SUN2, TLR4, TMC2, TMC8, TMEM165, TRIM71, TRPM1, TSC2, TUBA8, YWHAE, ZDHHC18

Column: NIHMS1554664-supplement-Sup_DataSet_6.xlsx-GO_Neuron_ADHD-Unnamed_86
Genes (84): ABI3BP, ACTG1, ANXA1, AURKC, CCL21, CDKN1A, CENPA, CLSTN1, CNN3, COL5A2, CTNND1, DBH, DCC, DLG5, DOLPP1, EPC1, ETV5, F3, FCGRT, FGF7, FRS2, GAPDH, GDNF, GIGYF2, GNAT2, GOT2, GPR88, HMGA2, HTR2A, IRGM, ITGA4, KIF21A, LAMA5, LATS1, LSM8, LYVE1, MAPK3, MPP7, MTHFD1, MTOR, NCK1, NCOR2, NDUFA13, NEFH, NOTCH1, NR1D1, NUBP1, OVOL2, OXT, PAX1, PCDH15, PDE10A, PDE4D, PDGFD, PDGFRB, PIEZO2, POLG2, PPARD, PPFIBP1, PPP1CA, PTPN6, RASGEF1A, RASSF2, REG3G, SERPING1, SFRP1, SIX3, SLMAP, SMAP1, SMC4, SRC, STARD9, STK11, SYT12, TADA3, TBX1, TGFB3, THG1L, TIPARP, TRIM16, UBE2I, WFS1, WNT5A, XIRP1

Column: NIHMS1554664-supplement-Sup_DataSet_6.xlsx-GO_Neuron_ADHD-Unnamed_87
Genes (80): ACAN, ACAP2, ACP5, ADIPOR1, AMPD3, APOA1, ARHGEF10, ATG7, ATP2A2, BCL2, BFAR, CACNA2D4, CEP250, CHUK, CLDN5, CNN3, COL15A1, CORO1A, CORO1C, CTNNB1, DAG1, ECT2, EPHB1, FBXW7, FGF12, FRMD4A, FTCD, GPD1L, GRID2, GRK4, H2AZ1, HDAC3, HMOX1, HNRNPA2B1, HOXB7, HSPD1, IFT38, INO80B, IQGAP1, KATNB1, KPNA4, KPTN, KRT6B, LDLRAD4, LEF1, LGALS3, LIF, LRIG2, MMP9, NEUROG1, NKX2-2, NMD3, NUP43, OPRM1, PCDHB1, PDGFRB, PELI1, PPME1, PRKAR2A, PRKD2, PRR12, PYCARD, RAB11FIP5, RELN, RIPK1, RNGTT, SERPINH1, SGK1, SLC12A5, SLC9B1, SMAD7, SNRPN, STIM1, TBCB, THG1L, TRAF3, TRIM23, VAX1, VEGFA, WDR36

Column: NIHMS1554664-supplement-Sup_DataSet_6.xlsx-GO_Neuron_ADHD-Unnamed_88
Genes (77): ADRB2, AGO2, AMOTL2, ANGPT1, APPL2, ARL6, ATP6V0D1, BMP2, BSCL2, C1QTNF9B, CACTIN, CCP110, CSK, CSMD1, CTNNAL1, DRD2, DSG4, ECT2, EDEM1, ERO1A, FOXC2, FSD1, GJA10, GNA13, GNAI2, HIP1, HMGB2, HTR2A, IFNA1, IFT52, JAG2, KIFC3, KNG1, KRT16, LAMB2, LAT, LIN7A, LLGL1, LTBP3, MAPK3, MAPKAPK3, MASTL, MATN1, MT4, MYH9, NEK6, NF1, NMT2, NR2E1, NRSN2, PCNT, PDE2A, PHACTR1, PKMYT1, POLR2D, PPARGC1A, PRICKLE1, RIMS2, RNF40, ROBO1, RTBDN, SDCBP, SGIP1, SLC9B2, SMO, SPINT4, STAT1, TBC1D17, TBL1XR1, TEP1, TNIP1, TRIM23, TTL, TTN, UTRN, WNT7A, YWHAH

Column: NIHMS1554664-supplement-Sup_DataSet_6.xlsx-GO_Neuron_ADHD-Unnamed_89
Genes (76): ACTL7A, ACTR3, ADARB1, ADGRF1, ARHGDIG, ARL6, ARL6IP1, AXIN1, BCL2, CADM2, CCNF, CD34, CD79A, CHD5, CHIA, COL6A3, COL6A6, CRIM1, CTCFL, CTNNBIP1, CX3CR1, DRC4, ELL3, EPHB1, GNAQ, GNAT1, GORASP1, GRIN2A, HCN1, HERC1, HMGCS1, HNF4A, HRG, HSPA8, INSIG1, KRT18, LRRC4, LRRK2, LSM7, MAPK8IP3, MFHAS1, MTOR, MYOT, NEK9, NKD1, NPRL2, NUBP1, OVOL2, PCSK2, PER1, PIEZO2, PRKCA, PTP4A1, RAB3D, RAF1, RASAL3, RDH5, RIPK2, RP1, SERPINF1, SGCG, SGK1, SNCA, SNX4, STX19, TBXT, TEK, TEX14, TMOD2, TRIM71, TRIM9, TUBA4A, VEGFC, WASHC4, ZBTB7B, ZFPM2

Column: NIHMS1554664-supplement-Sup_DataSet_6.xlsx-GO_Neuron_ADHD-Unnamed_90
Genes (76): AGRN, AKAP9, ALDH1A2, ALDH1A3, AMBRA1, APOD, ATP6V1A, BAG4, BBS5, BRK1, CAV3, CD27, CEMIP2, CHRNA10, CLCN2, CNIH1, COLQ, CPLANE1, DBNL, DIXDC1, DLL1, DNAH11, DPAGT1, DSCAML1, ELMOD3, EPHB1, EYA4, FLRT1, FOXC2, GCG, GNAI2, GNAT1, GPSM2, HDAC1, HMOX2, HS1BP3, IFNA7, IGFBP4, IGFBP7, IKBKB, KIF26B, KIF2B, KIT, LSM4, MASTL, MATN2, MIP, MTA1, NOP53, OPA1, PDE4D, PLS1, PPP1CA, PPP1R7, SCRIB, SERPINI2, SHC1, SIRT5, SIX2, SMO, SORBS3, SPOCK1, STAR, STK4, SYDE1, TJP1, TKFC, TNS2, TRIM22, TULP2, UBE2W, WNK2, WNT10B, WNT7A, XYLT1, ZNF704

Column: NIHMS1554664-supplement-Sup_DataSet_6.xlsx-GO_Neuron_ADHD-Unnamed_91
Genes (75): AAR2, ABHD17A, ANKRD27, APCS, APOE, ARPC3, ARPP19, ASPH, BASP1, CARD16, CAST, CCDC88A, CDH4, CEMIP, CHGA, CHRNA10, CLIP2, COL28A1, COL7A1, DHCR7, ETV3, EYA1, FBLN2, FEZF1, FOXA1, FOXO1, GCG, GNAI2, HAS2, IFNA14, IGF1R, KIF18A, KLC3, MTOR, MYO1F, NCALD, NPTN, NR3C1, NT5E, PDCL, PHACTR2, PHF13, PKD1L1, POC1A, POM121, PRDM14, PRKCI, PRKD1, PTK2B, PTPRS, RAB3GAP1, RBMS3, RELB, RPH3AL, RPS6KC1, RTKN, SALL4, SCN3B, SEPTIN7, SH2B2, SIX2, SLC67A1, SLITRK6, SMAD3, SMG1, TACSTD2, TBC1D14, TIRAP, TTN, TUBB4B, UBR5, UPK1B, WDR35, WFIKKN2, XPO5

Column: NIHMS1554664-supplement-Sup_DataSet_6.xlsx-GO_Neuron_ADHD-Unnamed_92
Genes (75): ADORA1, AGBL2, AJUBA, AKT2, ARID1A, BCL2, BDNF, BMP7, BPNT2, BRAF, C1QTNF5, CCT4, CD109, CDH5, CLTA, COL1A2, CSF1, DEK, DNAJC27, DNM1, DRD1, EPM2A, FN1, GIGYF2, GLE1, GNAQ, GNS, GPI, GPR4, HHEX, HIF1A, HIP1R, HOXD9, HPCA, IFNA13, IPO4, KCNJ13, LAMA5, LIMD1, LRP4, LRP8, LTBR, MARVELD3, MYO7A, NETO1, NOTUM, OPRM1, OTP, PBX3, PDCL3, PEX14, PHB2, PIAS4, PIK3CA, PIK3R2, POLR2K, POSTN, PPP1R13L, PRKCD, PRKD2, RCE1, RPL5, RTKN, SEPTIN5, SFPQ, SLC30A4, SMAD5, SNRPA1, SOS1, SPRY1, SPTAN1, STAM, SYT5, UBC, UNC13A

Column: NIHMS1554664-supplement-Sup_DataSet_6.xlsx-GO_Neuron_ADHD-Unnamed_93
Genes (75): ACVR2A, AMIGO1, APC, APOE, AQP11, ARFRP1, C1QTNF9, CACTIN, CALB1, CATSPER2, CAV1, CBLL1, CCDC68, CDS1, CIT, CLSTN2, CNOT1, CTNNBIP1, CXCR4, CYP1B1, DCTN1, DMPK, DNAJC27, DVL1, ERRFI1, HOXD10, ID4, IFNA17, IGFBP2, IL1R2, KIF2C, KIT, KPNA5, LATS1, LGALS3, LILRB2, LOXL2, MAD2L2, MAPKAP1, MORF4L1, NCK1, NCOR1, NPL, ODAD1, OTULIN, PARK7, PBX1, PIK3R2, PIP5K1C, PLAU, PPP2R5D, PRKN, PTEN, PTF1A, PTK7, RAB3GAP1, RAP1A, RICTOR, SBSPON, SCGB1A1, SEC23A, SFRP1, SFRP2, SOX5, SYNE1, TIMP4, TLR4, TNP1, TPI1, TSC1, TUBA3C, UBE3A, VMA12, WNT3A, XXYLT1

Column: NIHMS1554664-supplement-Sup_DataSet_6.xlsx-GO_Neuron_ADHD-Unnamed_94
Genes (73): ADGRE5, AICDA, BMP4, CD2AP, CD79A, CDC20, CFL1, CIT, COL4A2, CREB1, CTNNBIP1, DENND1A, DERL1, DMTN, DUSP22, EGLN2, EIF3A, EPHA4, FBN1, FBXO24, FOXP1, GIPC1, HAUS8, HOOK3, HOXD11, IFNA4, JPH1, KHDC4, LCT, LY96, MAP1S, MAPT, MIB1, MINK1, NKD2, NOD1, NPAS2, OLIG2, OVOL1, PCDH9, PCLO, PDE4C, PDGFRB, PDLIM4, PIGG, PKD1L1, POMK, PPP1R9A, PRR7, PTCH1, PUM1, RANBP17, RAP1A, RGS2, RHO, RHOU, RIMS4, S100A8, SCNN1G, SHH, SIPA1L3, SIX3, STAB2, SUMO1, TGFB1, TIAL1, TRPS1, USP37, VWA2, WFDC8, WIPF3, WNT7A, ZFPM1

Column: NIHMS1554664-supplement-Sup_DataSet_6.xlsx-GO_Neuron_ADHD-Unnamed_95
Genes (71): ADAMTS8, ADORA1, ARAP3, ARF6, ATP1A3, ATP6V1B1, BLOC1S4, BNC2, CALD1, CD34, CDC20, CEP120, COL4A1, CPAMD8, CTNNBL1, DHCR24, DNAJC5, DNLZ, DOLK, EML4, EPHB1, EXOC4, FGF9, G3BP1, HOXD13, HYAL3, IFIH1, IFT56, KALRN, KIAA0319, LRP1, LRRK2, MFAP4, MFN2, NEK2, NOP53, NUDT15, OTOP1, PARK7, PDGFRA, PDLIM4, PIK3AP1, PKN1, POLR1B, PPP2CA, PRKAR2A, PTH, RASA4, RBP4, RELA, RHOU, RNF8, ROBO2, RPS6KA4, RUVBL2, SERPINA12, SIPA1L2, SLC39A14, SLC3A2, TACSTD2, TBR1, TLE5, TNFRSF11A, TRPM4, TUBA1B, TUBD1, TUBG1, UBE2B, UBE2R2, VSTM5, WASL

Column: NIHMS1554664-supplement-Sup_DataSet_6.xlsx-GO_Neuron_ADHD-Unnamed_96
Genes (71): ACVR1C, ADAP1, AGO3, ANKLE2, AOAH, APP, BAG2, BCR, CAV1, CDK5RAP3, CDS1, CHP1, CHRNB2, CKS2, COL3A1, CSTB, CTSZ, DAG1, DLL4, DMPK, DNMT3A, FAT4, FBXW4, FRMD4B, GATA4, GIPC1, GUCA1C, HDAC2, IGF2BP1, IGFBP1, IQCB1, JAM3, KDF1, LAMC1, LIMK1, LMO2, LORICRIN, METAP1, MFN2, MYH15, NCKIPSD, NSL1, OLFM1, OPRD1, PAPPA2, PBX1, PCDHB13, PDGFRB, PGLYRP3, PPP1R1B, PRKCD, PTPRS, RGS4, RRAGC, SCN11A, SCN1B, SDC4, SMARCC1, SNX19, SORL1, SRRM1, STAT1, STING1, STK11, STXBP4, SUPT20H, SYT4, TGFB1, TMEM59, VPS4A, ZFP36L2

Column: NIHMS1554664-supplement-Sup_DataSet_6.xlsx-GO_Neuron_ADHD-Unnamed_97
Genes (70): ACTR3, AKT1, ALDH1A2, ARPC4, ATXN10, BBC3, BBS7, BTG2, CAMKV, CAV2, CDHR4, CENPF, CHRM3, CLN3, COL4A3, CXCL13, DAB2IP, FBXL15, FGF2, FLT1, FOXC2, GNAI2, GRK4, GSK3A, HTR2B, IFIT1, IGFBP5, IQCE, ITGA2, ITGB2, ITPR2, KIF14, LCN1, MAP2K2, MBOAT4, MEGF8, MIER1, MYH2, MZT2A, NCOA3, NES, NOTCH1, NR1D2, PACRG, PARK7, PHB2, PIK3R2, PRKCB, PRPF38B, PTCH1, RAB29, RAB3GAP2, RGS2, RHO, RIGI, RRAGC, SCNN1B, SERPINE2, SHANK1, SLAIN2, SNCA, SNPH, SOX11, SRC, STX16, STXBP3, TCP1, USP8, WEE1, ZP3

Column: NIHMS1554664-supplement-Sup_DataSet_6.xlsx-GO_Neuron_ADHD-Unnamed_98
Genes (69): AHNAK, ARAP3, ARIH2, BASP1, CAV1, CCNB1, CCND2, CEP41, COMP, CUL9, DCLK1, EPB41L5, EPHB2, ERN1, ERRFI1, FGF18, FOXJ1, HIP1R, HMX3, ITIH3, KIF3B, KLF2, LRRK2, MAGI2, MAP3K6, MAPK3, MUC17, MYO10, NDEL1, NEURL1, OTOP1, PCDH18, PDE5A, PDE6H, PEX26, PHB2, PIK3CG, PPM1G, PREX1, PTK2, RAB29, RAB32, RACGAP1, RAPGEF1, RBM17, RGS4, RICTOR, RNF2, S100A1, SERPINC1, SHANK2, SLC20A2, SLC2A1, SMAD2, SPRED2, STAG1, STAMBP, STX17, TCF7L2, TGFB1, TINAG, TMC1, TNKS, TRPV4, TUBB3, VASP, WDFY2, WNK4, WNT10A

Column: NIHMS1554664-supplement-Sup_DataSet_6.xlsx-GO_Neuron_ADHD-Unnamed_99
Genes (69): AKR1A1, ANKMY2, ATP1A3, BECN1, CACNA1H, CALR, CAV1, CCL24, CEP19, CHMP4B, CNR1, COL2A1, CTC1, CUL2, DISC1, DRGX, DSTN, DUSP10, DYRK2, EPHB2, ERBB4, ETV5, GATA3, GATA5, GM2A, GOT2, HSPA9, IGF2, ITGB6, ITGB8, KIF14, LATS2, LMTK2, LUM, MAPKAP1, METAP1, MMP15, MOS, MTNR1B, MUC3A, NFIA, NLRX1, NOD1, NPTN, PAM16, PARK7, POLR3GL, PPP1R7, PPT1, PRPF38A, PTPRT, PWP1, RAB14, RAB32, RBM14, RGSL1, RPL23, RPS6, RPS6KA1, SAXO6, SCN9A, SOX11, SRC, SYBU, TAOK3, THBS1, VPS33A, WNT7B, ZFP36

Column: NIHMS1554664-supplement-Sup_DataSet_6.xlsx-GO_Neuron_ADHD-Unnamed_100
Genes (67): ADAM10, ADARB1, AGFG2, AIF1L, ASIP, BAG2, BARX1, CALM1, CBX3, CDK5, CEP135, CFL1, CIP2A, COL24A1, COL6A3, CREB3L1, DAGLA, DEPDC7, DGCR8, DLX5, DNAJC6, EIF2B2, EMILIN1, EXT1, FAF2, FAT4, FCRL3, FOXD1, FOXO1, GATA4, GNGT2, GRIN2D, IDE, ITGA2, ITGA4, JUN, KERA, LMBRD1, LRP4, LUM, MAP1B, MAP3K21, MAPK8, MREG, NDRG4, NTNG1, PIN1, PKD2L1, PKMYT1, PLOD3, PSD4, RAB14, RAB20, RAP1A, RINT1, ROBO2, RPS3, SLC23A1, STYX, SYNCRIP, TGFB3, UBE2B, UBE2S, VAMP8, VASP, WASL, ZNRF3

Column: NIHMS1554664-supplement-Sup_DataSet_6.xlsx-GO_Neuron_ADHD-Unnamed_101
Genes (68): AKAP7, AXIN1, BBS4, BRSK2, CARD18, CASQ2, CDK4, CILP, CKAP5, COL8A2, CSTA, DAGLA, EIF2AK4, EIF2B2, EML3, ENHO, EZH2, FBXL20, FGF17, FLRT3, GATA2, GRIN3A, HAMP, HAT1, HDAC1, HES5, HNRNPA1, HOXA1, HOXB7, IQGAP1, KIF20A, KIF5B, KNSTRN, LIMK1, LMX1A, LOXHD1, LRRC14, MEOX2, NEK6, NIPA2, NSD1, PARK7, PLEKHA1, PLXNB2, POFUT2, PPP1R1B, PTPRO, RCAN3, RHOQ, RYK, SACK1D, SDCBP2, SERPINI1, SFRP2, SIX3, SMAD5, SPPL2C, STX11, SUFU, TBC1D15, TDG, TEK, TMC1, TRIM24, UNC13B, VIL1, WNT2B, ZFP36L1

Column: NIHMS1554664-supplement-Sup_DataSet_6.xlsx-GO_Neuron_ADHD-Unnamed_102
Genes (66): ABCG2, AJUBA, ARHGAP32, ARHGAP9, ARID3B, ARL6, ARPP19, ARRDC4, ATL2, ATP13A1, C1QBP, C5, CACNB3, CCDC14, CELA1, CNN3, CYP26C1, DAB2, DLL1, DRGX, F10, FAM89B, FGD2, FGFR4, FOXF1, GFI1, GIGYF2, HHIP, HIP1, HOXA3, INSIG1, IRS1, JAKMIP1, KCNIP2, KCNMB4, KSR1, LAMB2, LEF1, LRP4, LRRTM1, MASTL, MMRN1, NF2, PADI2, PCDHB11, PPP1R8, PRKAA1, PRKAR2A, PRKCE, RGS9, RHOQ, RLBP1, RNASEH2B, RNF43, RPL5, RRAS, SCAMP5, SLC1A1, SPINK1, SRSF1, STK32C, TBC1D13, TSC2, TTBK2, TTC21B, VPS4B

Column: NIHMS1554664-supplement-Sup_DataSet_6.xlsx-GO_Neuron_ADHD-Unnamed_103
Genes (66): ADGRB3, ANAPC13, APCDD1, ARID1A, ATL2, BEST1, BORA, CCNT1, CDH5, CETN1, CETN3, CLN3, CRHR1, CTSS, CXCL12, DCTN1, DNAH1, EFEMP2, EGFR, ELOF1, FABP7, FLRT1, FOXF1, FRAS1, GFRA2, GNA13, GNGT2, HOXA5, HSPH1, ICAM2, IER2, KIFC3, MLH3, MTA1, MTOR, NCKAP1L, NCOA3, NEIL1, NETO2, PCDHA9, PI16, PIK3CG, POU3F3, PPL, PRICKLE1, RIC1, RIGI, RTN4, RYK, SEPTIN4, SERPINE2, SET, SH3GL3, SIK2, SKAP1, SPINK4, STX4, SYT15, SYT4, TBX3, TRA2B, TRIM37, TRPM6, VIL1, WNT7B, YWHAH

Column: NIHMS1554664-supplement-Sup_DataSet_6.xlsx-GO_Neuron_ADHD-Unnamed_104
Genes (65): ACTA2, AHI1, AIF1L, APC2, ARL1, ASCL1, BMPR2, BSN, CASQ2, CAV1, CCDC66, CLTC, COL2A1, COL6A5, DAGLB, DENND5B, DHX58, DKK2, DOCK10, DOCK8, E2F8, EGR1, EPCAM, EPHB2, FANCL, FGF19, FZD9, GAD2, GIPC1, GNA13, HACD4, HIP1, HOXA6, HUS1, INSR, KCNJ5, KLHDC3, LGR4, LOXHD1, MFHAS1, MYO1B, NOB1, NUDT7, PCDHA8, PGLYRP4, PREX1, PRPF4, PTPA, PTTG1, RAPGEF1, RIPK3, RNF167, RUVBL2, SALL1, SCRIB, SKA1, SLC9C1, SLF2, SNX27, STK32A, SYT17, SYT3, TMEM150C, TRIM28, TUBD1

Column: NIHMS1554664-supplement-Sup_DataSet_6.xlsx-GO_Neuron_ADHD-Unnamed_105
Genes (64): AP3B2, ARHGAP40, ARL1, ATP6V0E2, B9D1, BAIAP2L2, CACNB3, CCNT1, CDK5, COMMD1, CPLX3, DCLK2, DNAH6, DNMT1, DUSP1, DUSP3, FITM2, FMN1, FMN2, GABBR2, GALNS, GATA3, GLRX3, GRB7, HDAC2, HEY2, HMCN1, HOXA13, HSPD1, ITIH5, JUP, LRRK2, LUM, MAPK15, MED31, MYO5C, NR4A3, ODF2, PAK1, PCDHA7, PDCD6, PODN, PPIL1, PPP6C, PRDX3, PTK2B, PTPN12, RAC1, RASL11A, RGP1, RPGRIP1L, RUNX2, S100A9, SHANK3, SHH, SORT1, STK33, SUMO1, SYNE4, TCF12, TEK, TFR2, WIF1, WNT4

Column: NIHMS1554664-supplement-Sup_DataSet_6.xlsx-GO_Neuron_ADHD-Unnamed_106
Genes (64): AMBN, BEST1, C4BPA, CACYBP, CCT4, CDC42EP1, CDK5RAP2, CNGA3, CXCL12, DBNL, DCANP1, EGR1, EMX1, EXOC7, FBLN5, FOXD1, FZD1, FZD3, FZD6, GLRX, GPAA1, HCRTR2, HOXC4, INAVA, IRF1, KCNJ8, LRP4, MAPKBP1, MYO1B, MYOCD, NFKB1, NUP43, P2RX1, PAK4, PCDHA5, PEX12, PILRB, PLEKHA1, PLXNB2, POLR2H, PPP4R4, PRKAR1A, PRKCE, RAB11A, RAB5A, RAPGEF1, RASL11A, RELA, RNF41, RPS3, SAXO1, SEPTIN7, SERPINA12, SFRP4, SGO1, SIK1, SLITRK5, SORBS3, SPACA3, TCAP, TMOD2, TRIP10, VAMP2, ZNF304

Column: NIHMS1554664-supplement-Sup_DataSet_6.xlsx-GO_Neuron_ADHD-Unnamed_107
Genes (65): ABHD17C, ACKR2, AKT1, ANO6, ARHGAP22, ARL4A, BCL2, C1QBP, C4BPB, CDH23, CHRNA9, COL18A1, CRY2, CYP4V2, DCTN3, DENND5B, DNMBP, DOC2B, DPYSL5, DUSP15, DVL3, ELOVL2, EYA1, FCHSD2, FKBP1B, GLI3, HOXB7, HSPG2, INO80, LATS1, LCK, LDB1, LIN28A, MAPK10, MAU2, MAX, MELK, NF1, NHERF1, NR2C1, OTUD4, PARD6B, PCDHA4, PCSK6, PIK3CA, PLD2, PTK2B, RGS8, RMDN2, SAPCD2, SCAMP3, SEPTIN7, SETDB2, SLC6A4, SMAD4, SMARCC1, SMURF2, SPG11, SPINT1, SPRY1, TBC1D20, TEX14, TIFAB, TSC1, ZCRB1

Column: NIHMS1554664-supplement-Sup_DataSet_6.xlsx-GO_Neuron_ADHD-Unnamed_108
Genes (61): AEBP1, AJUBA, ANK2, ARHGAP21, ARHGEF2, ARL4A, ASIC2, BLOC1S6, BPNT2, CABP4, CEP63, CHMP2A, CXCR4, DAB2IP, DNMT3L, DRAXIN, DYNC1I1, ELF2, EMILIN3, FICD, GABBR2, GLRA1, GRK2, HAUS2, HHIP, HPCA, ICAM2, IFT20, ITPKA, JUP, KIF18A, LEP, LYG1, MFGE8, MFN2, MICU1, NCAPH, NKX2-1, NR1D1, PARP1, PCDHA2, PI3, PPARG, PPP1R3C, RAB17, RAF1, RAPSN, RGS13, RPL5, SERPINB7, SHTN1, SLC9A4, SNRPF, SNX6, SPIB, TAOK2, TLR3, TUBA1B, WSB1, ZNF335, ZNF503

Column: NIHMS1554664-supplement-Sup_DataSet_6.xlsx-GO_Neuron_ADHD-Unnamed_109
Genes (61): ABHD10, ACTN4, ACTR1A, ARRB1, BLZF1, C1QL3, CAPS2, CCL7, CCNA2, CDC42EP1, CDH13, CRY2, DHX58, DUSP1, EGFR, HNRNPA1L2, HNRNPA2B1, HSP90B1, KIF21B, LATS1, LPXN, MTF2, MUC6, MYO18A, NAA50, OTX2, PCDHA1, PDE4B, PLAU, PPP6R1, PREPL, PRKAA1, PTPN2, RAB34, RAB38, RAN, RGR, RRH, SERPINB8, SFRP1, SLC10A2, SLC31A1, SLPI, SOX18, SPINT1, SREBF2, STARD9, SYT5, TBC1D12, TBR1, TCAP, TGFBR1, TIRAP, TNFAIP1, TNKS, TNNI3, TUBA1B, TWIST1, WNT4, YEATS4, YWHAE

Column: NIHMS1554664-supplement-Sup_DataSet_6.xlsx-GO_Neuron_ADHD-Unnamed_110
Genes (61): A2ML1, ACTN4, ADGRE5, AGBL4, APOE, ASTN2, BAIAP2, BRSK2, CACNB2, CCDC66, CCL8, CDK8, CEP57, CHMP1A, CHRNA1, CHRNA9, COL4A1, COL6A1, DOCK4, DPYS, DUSP3, EHD1, FRS2, FRZB, FTCD, GATA4, GIT1, HNRNPA2B1, HTT, HVCN1, ITPKA, KIF17, KIF18A, KLF2, MASTL, NOD2, NOP53, NUMA1, OSR1, PAK4, PDCD4, PHLDA1, PIK3R1, PKN1, PRDX6, RAB22A, RAB38, RANGRF, RNF113B, ROM1, SGMS1, SLC9A9, STK3, TENM3, TRIM71, TRPV5, UBE2D3, UNC93B1, WBP2, WFDC3, ZFAND5

Column: NIHMS1554664-supplement-Sup_DataSet_6.xlsx-GO_Neuron_ADHD-Unnamed_111
Genes (61): ADAM10, AKAP12, APOC1, ARPC3, CABP4, CAV3, CCDC181, CCL1, CD300A, CEP164, CHN1, CLSTN3, COL6A2, DHX38, DSTYK, DUSP4, FCGR1A, FOXC2, GPI, H3-3B, HAPLN4, HES5, IFNW1, ILK, KCNK4, KCTD11, KIF24, KIF26B, KLHL2, LMX1B, LRP1, LRTM2, MAP1S, MAP2K6, NAPA, NCKAP1L, NEDD1, NGLY1, NOTCH1, PAM, PCDH15, PCDHA13, PCK1, PDS5A, PLCG1, PLEKHA1, PODXL, RAB22A, RAN, RGS9, RPA2, SERPINB12, SERPINB6, SHH, SLC35B4, SMARCA4, SPRED1, TNIK, TRIM24, TTLL7, VTN

Column: NIHMS1554664-supplement-Sup_DataSet_6.xlsx-GO_Neuron_ADHD-Unnamed_112
Genes (61): ADAMTS12, ARHGAP22, ATF6, ATXN1L, BMPR1A, BMPR1B, CACNA1A, CACNA2D4, CACNB3, CAV3, CCL7, CEP126, CHRNA1, CIBAR1, CKS2, COL14A1, CRB3, CRY2, CSNK1A1L, DCLK1, DDX54, EGFR, EIF2B1, FADD, FRS2, HACD2, HMGA2, HSPG2, IRGC, KCNH5, KDM4B, LSP1, NAA60, NFKB1, NLRP7, NMU, PCDHGC4, PCK1, PRMT7, RAB3A, RACK1, RPL27, RRH, RRM1, S100A9, SDC4, SEMG1, SH3RF1, SLC8A1, SMAD6, SOX17, SPART, STMN1, TGFB1, TRIM2, TRIM72, TULP4, TXNL4B, VIPAS39, WNT1, YWHAE

Column: NIHMS1554664-supplement-Sup_DataSet_6.xlsx-GO_Neuron_ADHD-Unnamed_113
Genes (60): AGRN, AMBRA1, AP3S1, APP, BLOC1S2, CAMK1D, CCDC66, CCL2, CLASP2, CSNK1G2, DCTN1, DENND5A, DPT, DYDC2, EIF4A3, ELF2, EPHA1, FANCI, FBXW4, FBXW7, FNTA, FZD6, GPD1L, GPM6A, GRIK5, HAT1, HIP1R, IL2, IRGC, ITPR2, KATNB1, KCNK15, LRRCC1, MEGF8, MOCS1, N4BP2L2, NEK2, NMU, PCDHAC2, POLR2G, PTPN6, RABGAP1L, RPAP2, RPL23, SACM1L, SCN5A, SDC4, SIX3, SLC24A2, SPINT2, STX16, TNIP2, TNNT3, TNS4, UBE2B, UNC13A, USP6, USP8, WNT7A, ZWINT

Column: NIHMS1554664-supplement-Sup_DataSet_6.xlsx-GO_Neuron_ADHD-Unnamed_114
Genes (58): ADCK2, AGO2, AHNAK, AKT1, ATP6V1E1, ATP8A1, BET1, BMPR1B, C3, CABLES1, CACNA1A, CALCA, CCL8, CCR7, CDKN2A, CHMP2A, CTHRC1, CTNNB1, EDNRA, EPHB1, ETV2, FGF8, FLOT2, GAS6, GDNF, GLI1, GPLD1, GRB2, HDGF, HIP1R, HJURP, HTT, IL2, INO80, IPO8, ITGAM, KCNK4, KIF14, KIF6, KLHL5, LPXN, MOCS1, NCKAP1L, NEIL2, NEK6, OPTC, PCDHAC1, PDE6G, PPEF2, RAB17, SEPTIN11, SERPINF2, SLC24A3, TBC1D5, TICRR, TMEM163, TXNL4A, UBXN2B

Column: NIHMS1554664-supplement-Sup_DataSet_6.xlsx-GO_Neuron_ADHD-Unnamed_115
Genes (58): ACAN, ACAP3, AMER2, ATG14, C1QTNF12, CAMSAP2, CAV3, CCL1, CD14, CDCA8, CNNM4, DCTN4, DTX4, DUSP22, FZD7, GJA1, GRK1, HIP1R, HMCN1, HNRNPH1, HOOK3, HPN, IRAK2, KCNK17, KIF25, KIF27, LEF1, MBD2, MIMS2, MYOD1, PCDHA11, PIK3CG, PPP3CA, PRELP, RAB17, RAP2A, RPL23, SCN10A, SCNN1A, SF3B4, SHC3, SLC34A1, SOD1, SUFU, SYMPK, SYNE1, SYTL1, TBK1, TCP1, TNFSF14, TOPORS, TP53, TRPV4, UBE2V2, UNC93B1, WFDC12, WFS1, ZFP36L2

Column: NIHMS1554664-supplement-Sup_DataSet_6.xlsx-GO_Neuron_ADHD-Unnamed_116
Genes (58): AHNAK, ANO1, APC, AZIN2, CCNH, CD81, CDA, CHP1, CLSTN3, CLU, COL27A1, COL4A3, CSNK1D, CST8, CTNND2, CX3CR1, CXCL8, DACT1, DENND5A, DLGAP5, DLX5, DNAH7, DUSP6, ECM1, ERBIN, FGD5, GJD2, HHEX, HOXB6, LLGL1, MTSS2, MYCN, MYL2, NCOA3, ODAD3, ODAM, PCDHA10, PDZD7, PHF10, PIN1, POLR1B, PPEF2, PRKCE, PRKD1, PRPF19, PTPRJ, RAP2A, RRAS2, SNAPIN, SNRPG, SOCS3, STIM2, STRBP, STX1A, TBC1D30, TNS4, VASP, XRCC3

Column: NIHMS1554664-supplement-Sup_DataSet_6.xlsx-GO_Neuron_ADHD-Unnamed_117
Genes (57): ABRAXAS2, ADAMTSL4, APP, ARPC3, CACNA1H, CDK4, CEP131, CHRNB1, CHRNB2, CHTF18, COL5A2, DQX1, DRD1, EYS, FGG, FLRT3, FOXN4, GBX2, GNB3, GRIA1, HNRNPF, HNRNPU, ITK, LMBR1, MED1, MESP1, MTSS2, NEK6, NUMB, OPRL1, P2RX3, PAK1, PCDHA12, PCID2, PDE6G, PGLYRP3, PRKAA1, PSMF1, PTK2B, PTPRB, PTPRF, PUM1, RAB5A, RAI1, RAP1GAP2, RRAS, RSPH4A, SERPINA9, SFI1, SOCS1, SYT4, TAF4, TAOK3, TBC1D9, TIAM1, TRIM3, WASL

Column: NIHMS1554664-supplement-Sup_DataSet_6.xlsx-GO_Neuron_ADHD-Unnamed_118
Genes (57): ADCY10, AGO3, AGO4, AKT1, ANXA1, ATP6V0A2, BECN1, BRD4, CCKBR, CCNT1, CDH2, CEP120, CEP57, COL15A1, CSTL1, DHRS3, EIF2B1, FGA, GATA5, GREM1, GRK1, HSD17B1, HYLS1, INVS, LUC7L2, MAK, MSI2, PATJ, PCDHGA12, PCSK6, PDE4D, PDE9A, PEMT, PIN1, PPARD, RHOJ, RNF141, RRAS, S100A7, SCN8A, SERPINA6, SH3RF2, SHCBP1, SMYD3, SNCA, SPOP, SRPK2, TAOK2, TBC1D14, TBC1D19, TRPV1, USP37, WASF3, WNK4, WNT2, YKT6, ZFYVE9

Column: NIHMS1554664-supplement-Sup_DataSet_6.xlsx-GO_Neuron_ADHD-Unnamed_119
Genes (56): ACP4, AHSG, APP, ATF5, BBS5, BEST3, BIRC2, CACUL1, CDK4, CKAP2, COL1A1, COL6A6, CST11, CST5, CWC15, CXCR4, DCTN1, DLGAP5, DNAL1, DNM1, FGB, FIBP, FLRT1, GLRA3, HOXA1, HPX, IFNA10, INSR, IRS2, KCNN3, KIF7, LHFPL5, MAPKAPK3, MYH8, NCF1, NKD1, NXN, PCDHGB6, PDZD7, PGLYRP2, PIK3C2B, PTPN12, PTPN6, RAPGEF2, RGS22, RHOT1, RIPK3, SLC14A2, SLC28A3, STEAP2, TES, THRA, TRIM28, TULP1, TUT4, WNT7A

Column: NIHMS1554664-supplement-Sup_DataSet_6.xlsx-GO_Neuron_ADHD-Unnamed_120
Genes (57): AIF1L, AJUBA, ARHGAP32, BATF, BRIP1, CAB39, CALCA, CILK1, CLEC7A, COL28A1, CRYGC, CST2, DNAJB6, DSCAM, DSTYK, EIF4EBP1, ELMOD1, EYS, FBXW7, FGFBP3, GLP1R, GLRA1, GPLD1, GPR37L1, HAPLN1, HCN3, IGFBP6, KLF2, LMO7, MAPK12, MTSS2, MYBPH, MYO1A, NEU3, NFATC1, NTRK1, PCDHGA5, PCID2, PINK1, PKP4, PLK4, PSMG2, PTPN14, RAP1B, RPL5, SEC23IP, SLC9A8, SMAD4, STYXL1, TSSK2, TTLL5, UBE4A, UHMK1, WASF2, YWHAH, ZAP70, ZC3H10

Column: NIHMS1554664-supplement-Sup_DataSet_6.xlsx-GO_Neuron_ADHD-Unnamed_121
Genes (57): ACTR3, ANXA1, ARPP19, ATF4, BCL2L12, BPIFA1, CBL, CCR6, CD1E, CEP43, CLRN1, CLSTN1, CNGA1, CORO1C, CST1, CWC27, DMRTA2, DUSP22, EMX2, ENSA, GBF1, GPR21, HMCN2, HOXA3, INO80, KL, LRRK2, LRRTM2, MAP1A, MAS1, MUC5AC, MYD88, MYH11, NCBP1, NRG1, NSD2, PCDHGA7, POLR2L, POPDC1, PSEN2, PTPN12, RAC1, RIN2, SDC3, SLC11A2, SMARCA4, SMC2, SNCA, TAOK1, TMEM214, TMEM88, TNS3, TRPV1, TUBA1B, TUBA4A, UTRN, WBP2

Column: NIHMS1554664-supplement-Sup_DataSet_6.xlsx-GO_Neuron_ADHD-Unnamed_122
Genes (56): ACTR3B, ANK2, ARHGAP21, ARHGEF11, BANK1, CALM1, CCDC13, CDC42EP1, CDH2, CNGA3, CRB1, DGCR8, DTL, DVL3, EGFR, EIF2B4, ERBIN, FAM20C, FBXO3, FZD1, GNAI1, GOLGA2, GPHN, H3-3B, HBEGF, HOXA5, KBTBD4, KCNC1, KNSTRN, LHFPL5, MYC, NCAM1, NKX3-2, PACRG, PAK4, PCDHGA6, PGLYRP4, POLR1E, PRKACB, PTPN1, PZP, RAC1, RASAL1, RELA, RPS6KC1, SAG, SERPINB9, SLC34A3, SNX14, SOST, SRC, SRP19, TCP1, TRPV4, ZFYVE28, ZNF513

Column: NIHMS1554664-supplement-Sup_DataSet_6.xlsx-GO_Neuron_ADHD-Unnamed_123
Genes (54): ABCA4, APOE, ARHGAP22, ARHGDIB, ARPC5L, C7, CALM2, CBLIF, CELSR2, CHRNB3, CREBZF, FGF19, FREM2, GLRA3, GNAZ, GNPDA2, GRB2, GUCA1B, HMGCR, HNRNPU, HOXA6, HSPH1, IFIH1, KCTD10, KIT, KPNB1, LILRB2, MTOR, NASP, NTRK1, NUMA1, OPRPN, PCDHGA10, PEDS1-UBE2V1, PIM1, PTEN, RAF1, RHO, SCN1A, SDHAF2, SGO1, SHCBP1, SPIRE1, SRC, STARD13, STIM1, STK39, TTN, VDR, VPS11, VPS36, WFIKKN1, YWHAH, ZBTB16

Column: NIHMS1554664-supplement-Sup_DataSet_6.xlsx-GO_Neuron_ADHD-Unnamed_124
Genes (53): ADAMTS12, AGAP3, AJUBA, ANXA1, ASIC3, ATF4, AXIN2, BRAF, CAMK2D, CAND1, CHRNA6, CLDN19, CNGA1, COBL, CST9, DPP6, ENPP1, FZD10, GLRA1, GOSR2, GPR161, ITK, KIFC2, KMT5C, LAMB2, MAU2, MYBPC3, NEK1, NPR3, OTP, PCDHGA11, PPP1R1B, PRKAA1, PRPH2, PTPN11, RAC2, RDX, RNF8, RPL23, RPS6KC1, RUNX1, RUSC1, SERP1, SLC4A10, SOS1, SOX6, SREK1, STT3B, TET1, TLR10, TOP1, VANGL2, VIL1

Column: NIHMS1554664-supplement-Sup_DataSet_6.xlsx-GO_Neuron_ADHD-Unnamed_125
Genes (54): AANAT, ACE, ACTN4, ADAM10, ADAMTS9, ATP6V1E2, BECN1, CALM1, CCNA2, CD36, CEP85, CFL1, DAB2IP, DDX19B, DPF2, DST, DSTYK, DUSP19, EGR3, FBXO9, FXYD7, GLI3, HOOK1, HOOK3, ID4, ILKAP, KIF18A, KNL1, LARS1, LNPEP, MAP2K5, MYF5, NCK1, NME5, NUP88, PCDHGB2, PDE4D, POR, PPP3CA, PTPN6, RAB5A, RNF112, ROR2, SLC45A2, STK38L, STRC, SYBU, TBC1D30, TBC1D32, TENM2, TLR1, VPS28, WFIKKN2, WIPF1

Column: NIHMS1554664-supplement-Sup_DataSet_6.xlsx-GO_Neuron_ADHD-Unnamed_126
Genes (54): ABCA4, ADGRV1, AEBP2, AVIL, BACH2, C9, CCAR2, CDC25C, CDH2, CHMP2A, CHUK, CRB2, DNAI1, DTX3L, FXYD6-FXYD2, FZD5, GLP1R, GOSR1, HAUS2, HAVCR1, HRC, IFT22, INS, INSM1, IRAK2, ITGAV, ITPKA, KIF5C, LHX2, LRRTM2, MEN1, MIP, NR5A1, NRXN1, PAK4, PCDHGB4, PDE4D, PRKCD, PTPRA, RAP1A, RIC8B, SAFB2, SHC3, SKP2, SNCA, SNCG, SPARCL1, SPINK2, TAL1, TLR6, TRAF2, VAV3, WFDC5, WNT5B

Column: NIHMS1554664-supplement-Sup_DataSet_6.xlsx-GO_Neuron_ADHD-Unnamed_127
Genes (54): ABI3BP, ADORA2A, AKAP12, ARHGAP24, ARL6, ASIC3, ASIC5, CACNB2, CCR6, CDH8, CDK15, CHRNB3, CRIPTO, CST6, DOCK2, FRZB, GBP1, GLRA3, GNG5, HAUS6, HERC2, HGSNAT, KCNK1, KIF11, LATS1, LILRB2, LINGO2, LMTK2, MAPKAPK3, MBD2, MTCL1, NHERF1, NLRP6, NOTCH1, NUMA1, NUP155, PCDHGB7, PDE11A, PPP1R3D, PPP1R9A, RAB2B, SHISA2, SMAP1, SOSTDC1, TDG, TGFBR1, TLR3, TRPM4, TRPV4, TUBA1B, U2AF1, VAV3, VILL, ZNF451

Column: NIHMS1554664-supplement-Sup_DataSet_6.xlsx-GO_Neuron_ADHD-Unnamed_128
Genes (53): A2M, ADAMTS1, ADAR, AREG, ARHGAP32, ARL3, BMPR1B, C7, CABP2, CDKN2B, CHAC1, CHMP1A, CHRNA6, DRD3, ENG, ENKD1, FBXL4, FGF6, FNTA, FXYD1, GATA2, GPD1, GTPBP3, HEY2, ITGB2, LCP1, LMO7, MCC, MSX1, MYO10, MYOD1, NGF, NKX6-2, NPAS4, NPHP3, PAK4, PCDHGB1, POLR2A, RAB29, RAB2B, RPL27, SCARB2, SLC34A1, SMAD5, STRC, SYK, SYTL2, TARBP2, TMEM184A, TPTE2, TRAF6, WNT5A, ZAP70

Column: NIHMS1554664-supplement-Sup_DataSet_6.xlsx-GO_Neuron_ADHD-Unnamed_129
Genes (51): ACAP2, ACTR3, ADAMTS5, ADGRB3, APPL2, ARFGEF2, BAHD1, BEST1, BMP2K, CCDC62, CCNH, CDKN2A, CDKN2D, DACT1, DBNL, DUSP19, DVL1, GIT2, GRID2, GRK7, GTPBP3, HRH2, INPP5K, KBTBD8, LRIT3, MAPDA, MARCHF8, MGP, MLLT3, MSGN1, MUC5B, MYH8, MYO7A, NEDD8, PAM, PCDHGA3, PDE4D, PPP6R3, PSMG1, RGS10, RGS14, RNF130, SEZ6L2, TNS4, TOP2A, TTPA, TUBG1, U2AF1L4, UBE2N, UMODL1, ZNF365

Column: NIHMS1554664-supplement-Sup_DataSet_6.xlsx-GO_Neuron_ADHD-Unnamed_130
Genes (50): ACTL6A, ADAMTS3, AGAP2, AMIGO3, ARFIP2, CCNYL1, CDKL2, CEP78, CRYGA, DNAAF1, ECT2, EIF2B4, ENTR1, EOMES, FLOT2, FOLR1, GATA3, GLRA1, IQGAP1, KNG1, LATS1, LIN7C, MYO1G, MYO7B, NCOR1, NOD2, NOG, NPLOC4, NR1H2, PCDHA3, PDGFRA, PGM2, POU3F2, PRKAR2A, RAN, RIT2, RNF213, SKP1, SLCO2B1, SNX9, SPINK6, SRSF2, STK11, SWAP70, SYT4, TBCC, TUBG1, UNC13C, USP8, VDR

Column: NIHMS1554664-supplement-Sup_DataSet_6.xlsx-GO_Neuron_ADHD-Unnamed_131
Genes (51): ACAN, ARFIP2, ATM, ATP8A2, BDNF, BIN1, BMPR1A, CBL, CEND1, CEP295NL, DCTN4, DDIT3, DNAH8, DNMT3L, DUSP26, FAM161A, FGF12, FGF5, G3BP1, GNAT1, GRM1, HPS6, IFIH1, LRRC4C, MAP3K12, NPRL2, PCDHGA9, PITX2, PRKCD, PTPN6, RAN, RDX, RGS8, RPS2, SAP130, SDC2, SELENOK, SERPINF2, SLC34A1, SNRNP25, SOX14, TAOK3, TBK1, TBX1, THBS1, TNFAIP3, TRIM21, TRIM23, TRIM28, VPS4A, WNT7A

Column: NIHMS1554664-supplement-Sup_DataSet_6.xlsx-GO_Neuron_ADHD-Unnamed_132
Genes (51): ABCG5, ANXA3, ARPC5L, B2M, CCL20, CLTC, CNTNAP4, COL12A1, DRD2, EEFSEC, EPHB2, ETS2, FAM161A, FBXW4, FLRT2, GNAI2, GRIN1, HAND2, HIC1, HINT1, HTR2B, IFT57, KAT14, KIF25, KLF4, KNG1, LAD1, LIN28A, MAGOH, MDFIC, MYO1H, NF2, NR4A3, PCDHGB3, PELI2, PTPN22, RAF1, RAN, RICTOR, RRAS2, SEPTIN11, SFTPA2, SLF1, SYT10, TRAF3, TTBK1, UBE3A, ULK4, WFDC10A, WIPF1, WTIP

Column: NIHMS1554664-supplement-Sup_DataSet_6.xlsx-GO_Neuron_ADHD-Unnamed_133
Genes (50): AMIGO1, APC2, AZGP1, BTBD3, C9orf72, CDK5, CENPE, CHEK1, CITED2, CKAP5, CLDN16, CNGB3, CTNNBIP1, DRC9, EEFSEC, EIF2B2, FGF8, FZD9, GPM6A, GRB7, GUCY2D, GUSB, IRF7, JPH3, LIN7A, MAP4K2, MAPK14, MTF2, MYC, MYLK3, MYO7A, NUMB, PHB1, PIK3C2G, PKIB, PPARG, PRKG2, RAP1A, RNF7, ROCK2, SARAF, SERPINF1, TBC1D4, TEKT3, TEX15, TNNC1, WDR19, WFDC10B, ZFP36L1, ZNF326

Column: NIHMS1554664-supplement-Sup_DataSet_6.xlsx-GO_Neuron_ADHD-Unnamed_134
Genes (50): ADGRB1, ANK3, APLNR, APTX, ASTN2, ATP6V1A, CAB39, CBLB, CCNB1, CD300LF, CSNK1D, CWC22, DAB2IP, DSG3, ELF1, ELMOD3, EML2, ENPEP, ERAL1, FGF3, GAS6, GLB1, GUCY2D, IL17F, JAKMIP2, LAMB2, LRRK2, LTO1, MAEL, MATN1, PLCZ1, POMC, PPP1R1A, RAN, ROPN1B, ROR2, RPS11, SCO1, SFPQ, SKI, STX2, SUFU, SYCP3, SYT11, TBC1D16, TBXT, TMEM64, TRPC6, WNT7A, YWHAZ

Column: NIHMS1554664-supplement-Sup_DataSet_6.xlsx-GO_Neuron_ADHD-Unnamed_135
Genes (50): ARL8B, BMP5, CACNA1B, CTDSPL2, DAP3, DBNL, DKK1, DLG5, DNAH1, DSC3, DUOX2, DYNLRB1, EFNA5, ERAL1, GARNL3, GBP1, GTF2F2, INPP5K, IRF4, KLHL18, LRRC70, LSM6, MAP3K2, MAPK4, MFGE8, MYO1D, NUDT9, PIK3CA, PKD1L1, PLXNB2, PROS1, PTPRN2, RAB3GAP1, RAB4A, RAX2, RB1, RDX, RPL13A, SDC3, SEC24A, SETDB1, SHH, SHISA2, SLC30A3, SPART, SPINK5, SPRED1, TACR1, TAOK2, UBQLN1

Column: NIHMS1554664-supplement-Sup_DataSet_6.xlsx-GO_Neuron_ADHD-Unnamed_136
Genes (49): APC, ARL6, ARRB1, BBS4, BTBD2, CETN1, CYP17A1, DAB2IP, DAP3, DMBT1, DRD1, FAT4, GOLGA2, GPLD1, GRIA1, HDAC3, HMGA2, HSPG2, HTR1B, IQGAP1, KLC1, KLHL24, LAMTOR5, LDLRAD4, NEK4, NF1, PDE7B, PITPNA, POLR2D, PPM1B, PSRC1, PTPRO, RAB25, RAB29, RHCG, S100A9, SERPINA11, SIK1, SINHCAF, SLU7, SOS1, SOX17, SOX2, SPTBN5, STAT1, TACR1, WBP2, WIPF3, WNT3

Column: NIHMS1554664-supplement-Sup_DataSet_6.xlsx-GO_Neuron_ADHD-Unnamed_137
Genes (49): ABCB6, ACTR2, AKT1, ANXA1, ARHGAP20, BBS1, BMAL1, C5AR1, CD46, CD63, CLTC, CPAP, DUSP5, EGFR, ERBB2, ERRFI1, FOXH1, GABRA2, HNRNPK, HOXB6, HSPBP1, ID2, IGFBP7, MAP2K1, NGF, NMUR2, NOD2, NPTN, PDCD10, PDE3A, PEX7, PUM1, RAB25, RASGRP1, RCC2, RET, RGS10, ROBO2, RPS8, SEPTIN12, SERPINA5, SFTPA1, SIAH2, SMARCC2, SULF2, TACR1, TLR4, TREML4, TUBGCP3
